Paper: PMC4482254
Gene lists read by software from the paper's tables and supplementary files (Rummagene). Names were converted to human gene symbols, whatever the organism studied; row order is not kept.

Column: pone.0130688.pdf-0-Unnamed_1
Genes (10): AHNAK, ARHGEF25, CAPN12, COL4A4, FKBP10, FRAS1, GRIP1, HMCN1, MEGF6, NRG2
